Paper: PMC9940436
Source: Rummagene, which extracts columns of genes from supplementary tables. Genes are given as human symbols even where the study used another organism, and not in the table's order.

Column: 12916_2023_Article_2775.nxml--Position
Caption: 5 × 10−8 single nucleotide polymorphisms (SNPs) were identified in the biopsy-based NAFLD GWAS [**2**]  SNPs with genome-wide significance were namely used as instrumental variables for NAFLD and PCOS in European ancestry individualsZNF512TGTHADAAMARC1CERBB4
Genes (18): APOE, CHEK2, CILP2, DENND1A, ERBB4, FANCC, FSHB, GCKR, HSD17B13, KRR1, MAU2, MYO10, PLGRKT, PNPLA3, TOX3, TRIB1, YAP1, ZBTB16

Column: 12916_2023_Article_2775.nxml--Gene
Genes (5): ERBB4, MTARC1, TBXT, THADA, ZNF512
